Paper: PMC13653030
Source: Rummagene, which extracts columns of genes from supplementary tables. Genes are given as human symbols even where the study used another organism, and not in the table's order.

Column: v1.xml-TABLE_1-Symbol
Genes (11): VIPR2, SDHA, VEGFA, GAPDH, HTR4, GLP2R, NOS3, CHRM3, HTR7, VIPR1, ACTB

Column: v1.xml-TABLE_3-Unnamed_0
Genes (7): VEGFA, CHRM3, GLP2R, VIPR2, HTR4, HTR7, NOS3
